Gene lists read by software from the paper's tables and supplementary files (Rummagene). Names were converted to human gene symbols, whatever the organism studied; row order is not kept.

Genes (10): ATP5PF F10 F11 F12 F2 F3 F5 F7 F8 F9
Column: 12891_2023_6158_MOESM1_ESM.xlsx-female-subject_number
Caption: Additional file 1

Paper: PMC9843851
